Paper: PMC11063905 (part 13 of 15)
Gene lists read by software from the paper's tables and supplementary files (Rummagene). Names were converted to human gene symbols, whatever the organism studied; row order is not kept.

Column: mmc2.xlsx-TableS69-BL1
Genes (1450): ARSL, LTBR, EPHA5, AMD1, VLDLR, TNFRSF8, PRSS2, CDH1, NR5A1, CACNA1A, WNT11, DDIT3, GALR3, ASS1, KDM4B, BMPR1B, DMD, IDH3B, ESRRG, MEF2A, NMU, CASP4, PIK3CD, CCR2, CDK11B, SUMO2, TJP1, RIMS1, TIMP1, MLPH, ITGA2B, BMPR2, CCL2, CADPS2, FOXO4, GOLGA5, MATN1, CER1, NCF1, TTN, HPGDS, FAS, CTNND2, THRA, IGFBP5, VEGFD, CASP2, TNFAIP3, PSMC5, IL2, CCL15, COL4A3, CD79A, TMOD1, KHDRBS2, LIPG, H3C10, GABRA5, POU3F2, JAK2, BRCA1, TLR8, IL1R2, SOD2, NEDD4, COL4A2, ATN1, PTH2R, ANGPT1, EYA2, AMHR2, MRPL18, EED, HTR2A, BLNK, DYRK4, BEGAIN, CSPG4, PENK, IHH, RAPGEF1, BMX, PLAU, LPXN, CPN1, CHMP3, UBQLN4, MYH6, RBPJ, LRP2, PPP1R3A, PIK3CB, SERPINB3, ITK, A2M, HAL, CDYL, MMP2, ALOX12B, HSD3B2, SMN1, INHBA, CYP1A2, IRF5, PLG, REPS1, BCO1, FOXG1, LRP6, COQ10B, CRIP2, ACAD8, COL2A1, NR1H2, H2BC15, SHC1, PTGES, ROR2, HNF1A, TUBGCP4, SERPINA3, ACVR1, PLD1, MAVS, CXCR4, CALB2, WNT10B, MME, CYP2C18, TLE5, TLE1, SIX1, RIGI, FSHB, PTPN6, GZMB, FAM50B, STAT3, DHX8, BRD1, GADD45G, UGT1A7, FGF7, NF2, EFNB2, FZD1, MAP3K7, AKAP1, CPS1, PLSCR1, ZBTB7A, SCGB1A1, MYOC, OCLN, PDZK1, SMARCA2, KRT1, IFIT1, KIAA0408, ELF3, AKR1C3, HSPG2, FYN, WNT5A, TFPI2, CASP9, CTBP1, IDH3A, SHANK2, RAI2, USP25, CD40, TMPRSS2, YWHAZ, F5, NTRK3, GTF2F1, MAG, STK4, DNM2, CTH, PAX6, GREM1, CCL3, ADAR, CSN3, AGPAT2, PAFAH1B3, CDC14A, HIPK1, FBXL18, PELP1, GLG1, EGR1, AKR1B10, NGFR, GTF2H1, AZIN1, NKX2-5, EVPL, TSG101, CHUK, BMP4, DAPK1, NOTCH3, PSMC3, ACAA1, EIF4B, GSK3B, SRC, DUSP22, RELA, YWHAH, CSNK2B, ZC3H3, MATN2, HMOX1, IL22, RPS19, XRCC6, ETFDH, SIRT6, MB, BMPR1A, TNFSF11, IL1RAP, CDK7, CXCL14, TUBG1, EHF, CSNK1G1, SP1, ITGAV, VAV1, PAK1, INS, PAIP2B, RNF128, PPP1CB, IDH2, DES, PTGDR2, DVL2, TFF1, P2RY2, P2RY13, NCK2, BCL6, FOSB, SPEG, ITGB2, SELE, RSAD2, PLAUR, MAP3K8, MAP4K2, CCND1, COL6A1, MS4A1, PTMA, ITGAM, TNFSF8, GRB2, UCHL1, TOLLIP, CD36, UGP2, PSMB4, GATA2, FGF2, YES1, CALCB, ANG, MAP4K5, MAP2K1, GLA, ATF2, FBN2, IVL, COMP, ERG, CLDN1, CCR6, E2F6, RIPK1, ADCY8, SREBF1, RNF187, HAND2, FGFR2, INHBE, CUEDC1, TGFBR2, ACTA1, CASP6, EIF4E2, AHSG, B2M, ISG20, AGR2, COL4A4, CTSB, HBB, KRT5, CXCL13, TYK2, SET, AR, MSX2, PQBP1, FHL1, TGFBRAP1, UCHL5, CSN2, FGFR4, PTGES3, RACK1, SEMG1, FGR, EPHA4, GABPA, BAX, KDR, PCSK6, CEL, GRK5, APP, HEY1, CAPZA1, HDAC1, GAS6, GLP1R, KAT6A, TOPBP1, CTSS, LAMC3, SCYL3, PIGR, RAC1, MAP3K5, DNMBP, GNB5, EYA1, CX3CR1, CCL1, S100B, STAR, FSCN1, MAPK12, EFNA1, CXCR1, TRIM46, DYNLT1, MAPK6, FABP4, PTGDS, NCAM1, RAC3, ANKRD1, CDK2, HIP1R, ZAP70, GADD45A, DLK1, GDF5, IGF2, ISL1, TNFRSF17, PTEN, NOS2, APOBEC3G, CYP3A5, PLCE1, NPY5R, KMT5A, ZFPM2, CREB1, DVL1, AVPR2, MACO1, RAI14, PDE8B, LRP5, SHH, OTUB1, FADS1, SLAMF1, PLA2G1B, SYK, PI3, CYP2C9, VIL1, TMEM123, EIF4A3, CEBPB, TFPI, EIF4H, IRAK1, NPPA, MMRN1, SHMT2, MAP3K11, ANP32A, NPR1, ATF6, RBPMS, IFI16, CEBPE, FST, SERPINF2, ARSJ, COL4A5, PRKCA, SERPINC1, CDK5R1, CORT, MYL2, SNX6, GPC3, CALCA, HABP4, MAGED1, RET, UGT1A8, CR2, F2, GLUD1, MYBPC1, LEPR, MMP1, FGB, RASA2, CD14, RGS2, COL3A1, IGFBP2, TESK2, GJA1, ADORA1, AURKC, WIPI1, BTG1, RPL4, CDK5, CD59, FRZB, HSD11B1, CBFA2T2, IRF6, TCF7L2, THBS2, SMAD6, CAPN1, TRIB3, MLN, LZTS1, KDM1A, STAT5A, CXCL8, SLC27A5, LDLR, FOXA1, PLCB2, NFS1, CCND3, ERBB2, SOSTDC1, KRT14, SERPING1, H3-4, CD44, BCKDK, LYN, APOA1, UBE2L6, S100A10, MMP13, HK2, TTR, RPS6KA5, ITGB5, INPP4B, FGA, PTX3, PRKCB, RBP4, SST, TCF12, TCP11, PDGFRA, COL9A3, SLC18A2, CD2AP, SFTPC, NKX2-2, MYF6, ANXA5, YIPF4, GAS1, DUSP10, ACTG1, PYCARD, YWHAQ, EFEMP2, CYP3A43, PLA2G4B, LALBA, IRAK3, HAPLN1, S1PR1, GRK4, TRAT1, CUL7, HBP1, AMPD1, KLK3, GNMT, PPARD, HOXD13, NUCLEOLIN, AKT3, CCL20, FADD, SMAD2, EGFR, CD72, CYP27B1, PPP1CA, SUZ12, MTA1, TTK, ANXA1, SPINK1, ERBB4, BMP2, GLB1, CYP2B6, UBE2K, MEF2C, PIWIL1, SPTAN1, POU4F1, CNN1, ADH7, GABRG3, MAGEA3, CISD1, PLCB3, LUM, IL6, GRIA2, CXCL1, TBP, KCNA10, MAPK10, PIM2, GFAP, PAK4, BABAM2, INPP5D, PIK3CA, GATM, EGF, AGER, CCN2, TSC2, PRKAR2B, ICAM1, NRIP1, CPSF1, CGA, ZNF274, RPL18A, TEX15, PPARGC1A, LMNA, MAPK1, SNCA, CALD1, BIRC5, IL15, CXCR2, NOL4, ESS2, INHBB, IL1RN, GNAI3, FASTK, CSNK2A1, FSHR, CANX, HRAS, CHD3, CORO7, FABP1, PLCB4, TNNI3, GNRH1, SREBF2, PRKAB1, H2AX, ORMDL2, FTH1, MDH2, EP300, ZBTB33, PATJ, AKT2, RAB11B, TLE2, BCL2A1, XAB2, SIX3, HBEGF, THRB, MAP3K1, NR0B1, FOXA2, FHL3, RUNX2, COL1A1, PRKCI, PCDH8, PRKX, BDKRB1, XRCC4, RGS20, GAD2, RPS3, CYP2C8, VCAM1, PYGL, FEM1B, ABCC5, COL4A1, ATF5, OSM, NME3, JMJD7-PLA2G4B, BID, WNT7B, FGF8, DCUN1D1, ESR1, AP2M1, PIK3C2A, COPS5, DEAF1, ALB, ADORA3, GPC4, IGF1R, AGPAT4, UGT1A6, ASRGL1, IFITM1, TPK1, CALM3, PPP1CC, S100A8, ANKZF1, CLK1, DCX, ASCL1, MDM4, PKN1, TM4SF20, IL1B, PLA2G4A, NEK2, ITGA6, FOS, ANK3, MVD, EFCAB6, KIT, RGS7, EDN1, DHRS3, EXT1, HLA-B, GATA6, CSAG2, SOCS1, IKBKB, BTRC, RPS27, TRAF3, CUL1, UGT1A10, LYPLA1, IGFBP1, PAK6, XBP1, CALM1, H3C6, LAMA4, NRAS, ALK, TOP2B, TAB1, GNA15, PNRC1, GPER1, CFD, CEP57, VAMP2, MED14, CD247, CXCL11, GSTM4, GALT, YY1, EPHB1, HGS, B4GALT1, RBX1, UPK3A, F3, PIK3R1, TBXAS1, TAF1B, CAD, SPIB, HLA-DRB3, PLCB1, IPCEF1, TBX21, GPX1, SSTR2, COL14A1, VIM, ETS1, HLA-A, ZFHX3, KRT15, CCNA1, GALK2, GLUL, HSD17B2, NOS1, CCR3, MYL9, MBL2, AGRN, ZDHHC11, SMARCA4, ME1, CTCF, SAT1, LATS1, CR1, CCR10, OGDHL, TCEAL1, MYL1, CTDSP1, ALDH1B1, CHST3, PAFAH1B1, MBOAT2, SOS1, GATA4, OAS2, FANCA, TAC1, RYR2, PLD2, PKP1, CARM1, BMP7, CCR5, DDR1, CXXC1, CPOX, DUSP1, UNC119, NEFH, KLC2, HNF4A, MMP3, FBXO31, IL12B, NUAK2, TNFSF13, FDXR, GCG, SH2D1A, CA9, PLCD1, LILRB1, TNC, EIF3F, RPS13, SUV39H1, CCL7, GLS, ITGA3, PRLR, MYLK, CYP3A4, OTC, BHLHE40, ERC1, GDF9, DEFB1, PFKM, RORA, HCK, NPY, BCAN, COPS7A, PPARA, NFATC1, EEF1A1, DHRS2, MTOR, FXYD6, BAMBI, PSMD2, MKRN1, IL2RG, HBA1, PTGS1, MYB, TMSB4X, TCF7L1, KCNJ6, COX17, KCNA2, DTX2, NBPF1, GLP2R, HAX1, CDKN1A, MAPK9, FN1, PRR4, COPS7B, ARAF, RABAC1, NOL3, DGKI, LDOC1, MAP3K14, STRN4, SFTPD, THBS1, IL18RAP, HSPA4, NCF4, NPR2, FLG, KCNK3, GPC1, HSP90AA1, PXN, LPCAT1, NPY1R, P4HB, PRKN, DOK4, CDK4, IL10, NFATC3, PTHLH, HOXA1, FGF20, SNW1, CTNND1, DHFR, TP53, PIK3CG, AKT1, ERH, HEY2, YBX1, RPS6KA2, PRL, CTNNA1, CHEK2, HAP1, PRKACA, PRMT1, CDH18, PSMA1, ITGA1, PTGFR, GNAI1, SHMT1, TF, IL2RB, DCAF11, IL4, CCL18, MCM10, GRP, PLCG1, ATR, ABI2, MAPK3, ETV5, DKK1, PRKAA2, GRB7, EDN3, LPL, CCL5, HERPUD1, PTPRM, MGP, SRD5A1, EPHA2, PPP1R12A, KRT2, CPAP, PDGFRB, CDC37, GCM1, PLTP, OAS1, SSH1, EPHA3, TAOK1, IFNG, CTBP2, RAD21, BDNF, FLT3, ITGA4, CP, ADIPOQ, HSPD1, GLDC, NR4A1, F10, KRT18, GRN, CXCL9, TGFB1, PTPRZ1, TRAF1, CXCL5, RPS10, NFASC, RXRA, TNFSF10, ATP7A, MTMR4, ORM1, SMAD7, PSMD9, FASLG, AURKB, REN, RAB5A, OSGIN1, PDPK1, NR3C1, E2F3, PPP4R3B, AK2, POU5F1, TNFSF12-TNFSF13, PIK3R3, EAPP, TPM1, PRKCD, LCT, MX1, MAFG, JUP, DLG4, KAT2A, NELL1, TENT5C, ACVR2B, STAU1, BGN, CYP2J2, IKBKG, MDC1, DDR2, LTBP1, PLEKHB1, NFKB1, ALDH3B2, NOS3, CYP2C19, GNAS, HSP90AB1, SAP130, DAXX, HSF1, GNAO1, LTB4R2, MYLK3, COL1A2, MAFB, AMPD2, CDC42, S100A2, POT1, CDK10, ADRB2, WASHC3, WNT5B, IGF1, PKD1, PRAME, OSTM1, CXCL2, CSF3R, BCL2L1, ETFB, JUNB, FGFR1, TPM2, TNFRSF11B, SVIL, TNFRSF14, SIRPA, SDC2, AQP4, NEUROD1, HK3, VTN, CYP4A22, TGFA, CRMP1, MTNR1B, GATA3, LAX1, HIF1A, PLN, LRP1, GDNF, COL16A1, PLEKHH3, DPAGT1, THOC1, GTF2B, ALOX15B, ADH1B, AGT, PRKG1, FTL, CEBPD, S100A1, TAF6, TRMT2A, SERPINB13, SMAD5, LCK, TTC3, TLR4, CLK4, AK1, POM121, VDR, FPR2, CD38, CCNE1, DRD3, GPR18, RMI1, PF4, FKBP5, GAL, GSTM2, DNLZ, MAPK8, HSPB1, PTN, MAGEA6, CUBN, TCF7, MYD88, CSNK2A2, CRKL, RNF10, ELAVL1, CITED2, ZNF8, TNNI3K, UGT2B17, PRELP, CASP10, PERP, KHDRBS1, VAV3, SERPINE1, IGFBP3, BATF, TGFB3, GATA1, CDK3, H3-3A, MAPK11, COL17A1, CIITA, CD19, TLR1, C3, COL5A1, IL20RA, IARS1, COL18A1, CSN1S1, ATXN7, PIN1, PROC, GNA12, IL2RA, TNIK, ALOX5, CXCL6, NDST1, RAD23A, PMAIP1, CDK9, JUN, IRF4, PRKCZ, SMAD4, GLS2, INSR, SSTR5, DRD4, PPARG, MAX, ALOX15, KHSRP, CD55, ZBTB17, NCOA6, HSPA8, WHR1, MAPK13, TSHR, EZR, ROCK1, AKAP8, SOCS3, PRSS1, TRIP6, PTPN4, RRAD, IRF7, CD8B, CCL19, FKBP3, LAMC2, PLA2G6, INS-IGF2, SRF, MNAT1, MCM2, ATP6V0A4, CREBBP, CTSG, IGFBP6, IL12RB1, DVL3, KRT6A, SOX9, UBE2I, AZI2, CSNK1D, POLR3E, PLCG2, JAK3, HSPA2, ROCK2, TGFB2, RPS6KA3, CDK12, RAD51, PLA2G2D, ODC1, PIAS2, CD69, PGD, DHCR24, ADCY2, CSNK1E, DYRK2, IRS1, CXCL12, KRT17, SMURF1, STAT1, ALX4, CDKN2C, TNNT2, MAGEA1, TRIM26, VEGFA, TRIM28, NR2F1, KCNQ2, FGFBP1, NFATC4, MMP10, WNT4, SLPI, EIF2B5, NRP2, HGF, FUBP1, IRAK4, EIF4EBP1, MAGEA12, BIK, SART3, CAV1, CCL21, USF2, NR1H4, CAMKK2, RPS6, WWP2, GNAZ, TDRD7, CXCL3, XPO1, KIF5B, RBBP5, NPR3, NOL11, LEP, TLR3, NR3C2, NFE2L2, DGKZ, DDIT4, GRIK2, RIPK2, GABBR1, ZYX, ATM, PRKCE, GRK2, SPP1, PDE9A, CAPN2, AGPS, COL9A1, MACF1, SDC1, COPS4, NOTCH1, STAM2, CTTN, LSR, NEK3, COL9A2, GOT2, HMGA1, THTPA, BST1, SH3GLB2, ITGB4, ID3, FAM107A, CCR4, KPTN, AP1M2, CCL4, ADORA2A, MDFI, CD151, BCL2, GNAI2, DGCR6L, ALDH1A3, CRYAB, CSNK1A1, PLA2G3, FZD5, DLX5, UBC, DSP, F8, TRIM31, LGALS3BP, NR4A2, RGCC, TGFBI, IL18R1, EXOSC2, CCR1, SRGN, OXTR, TNFRSF11A, GFI1B, TDG, SHC3, GAST, TSPAN4, CST3, L1CAM, TRADD, CCR7, RIBC2, PIAS1, ACVR1B, BAG4, USP9X, VCL, NCAN, STXBP1, RB1, HDAC9, MAPRE1, SPI1, POMC, WIF1, TRAF2, PNPLA3, DCN, NPDC1, SGK1, CSF2RB, AFP, KNG1, GABRB1, MAOB, HSP90B1, CTNNB1, IL1A, FZD10, HSPA5, SSTR4, PDE6D, MRPS15, GLUD2, FZD8, AOC3, FANCC, OGDH, REST, CASP3, F12, TXNRD1, CXCR6, PCOLCE, MAPK14, FEZ1, PTK2B, EXPH5, CEP70, CHST15, PTGS2, MET, ALOX12, UBE2C, TNF, PIAS3, HTT, MDM2, C1QA, MC2R, LBP, CYP2E1, PLA2G5, PSMD1, ODAM, GHR, E2F1, F13A1, SGCB, PTPRC, BAG1, BTK, PLA2G2A, MMP9, CLU, BDH1, PSEN2, PPBP, ITCH, LTF, CDX2, SIAH2, EN1, PPP1R15A, SOX10, GAS2, MYC, MMP7, XIAP, WNT2B, ITPR2, CX3CL1, SMAD3, COL11A1, ZNF263, SERPINB8, ARRB2, VHL, TAF1, HSPB2, IDH3G, COMMD3, RASSF1, INHA, HOMER1, LAMP1, SMAD1, GRB14, SMPX, SULT2B1, NFAT5, IRF1, PPP2CA, PER1, TP53BP2, PAPPA2, CDK6, TFAP2A, SIRT1, ITGA2, CAMP, MRPL44, NECTIN2, PNOC, NTRK2, ABCC2, NINL, FCGR3A, ID1, ACTB, CACYBP, FOXP3, DRD2, MAGEA9, IL18, PMF1, PIK3R2, LHCGR, SPARC, PML, NCOA1, FBP1, TM4SF1, FPR1, DYNC1I1, UBE3A, RGS4

Column: mmc2.xlsx-TableS69-BL2
Genes (1048): APOE, VIP, CNOT6, UGP2, TRAF3IP2, RAC1, PAX5, LGR5, SYT1, PSMD1, ARRB1, SNTA1, KHDRBS2, ITGB2, HCFC1, COL4A4, MYC, GADD45A, TAF7, PSMC5, PRKCA, GNAT3, GNAI2, SGK1, NR2C2, IL2RB, CEBPG, NOL4, DKK2, CDH1, PPP2R1A, PTPRC, PPARG, UBE4B, ESR1, PPP1R13L, SELE, KCTD3, CD4, TRMT61A, ITGB4, ELAVL1, MAD2L1, PRMT8, KPNB1, NFYB, CYSLTR2, LPL, CD27, S1PR4, DHRS2, SST, DMWD, PRPH, SP3, GLB1, CD19, MMP14, RUNX3, MUC1, INSM1, SPEG, ITGAV, NPPA, SKA1, UGT2A3, CYP3A7, APOA2, APOBEC3B, ARRB2, WNT5A, KRT8, PRKCI, KPNA6, FEM1B, CCDC85B, FBLN1, MYOC, CACNA1A, UGT1A7, SLC27A2, SPIB, CDK5, SPINK1, LRP5, PKP2, PLD1, MTREX, UBE3A, MMP10, CD81, B2M, SRSF10, WDHD1, HCLS1, RPS6KA1, YIF1A, CCR6, OTC, TPM1, IL12RB2, CCL15, TTN, SYK, PF4, CPS1, CCL8, STAT3, ITGA5, CXCL11, CA12, CXCL2, LTF, YBX1, PPM1D, LCK, RB1, TLE1, BAZ2A, IFI6, DUSP6, NPM1, SLC16A3, LAMC2, PRMT3, RGS20, ALDH3A1, MMP13, PDZK1IP1, WAC, HABP4, FANCG, PIK3C3, TERF2IP, CUEDC1, PRM2, JAK2, LYN, AGBL5, NOTCH2, BGLAP, KRT7, TMEM45A, BLK, CXCL8, E4F1, TNNI2, WNT1, ALDOB, PTGES, NEDD8, LRP6, CYP2C19, RAF1, ACVR1, MCM5, JUNB, TUBB2B, LRP1, CALR, CSNK1G1, EZH2, MAFK, TERT, RECQL, CD44, MTMR11, UTS2, ITGA6, CYP7B1, LCAT, PLK1, FGF20, SMAD9, CXCR2, CORO1A, VEGFD, CLDN1, PRKCZ, PPM1B, PRAME, PAGE4, HDAC9, KDM5B, LEP, HOXA1, MMP9, ALB, INHBE, WIF1, ORM1, MAD2L1BP, TFF1, ZFP36L2, F13A1, TCF4, PGC, FRYL, IRF1, CAMK2B, PDGFA, CCL19, IRF4, DGKQ, TIMP1, SHCBP1, TRADD, TLR4, UGT1A9, GRB7, CFL1, UPK3A, CYP4A22, POLA1, INCENP, PLCB4, SLAMF1, SYNPO, HSPA5, NCOA3, BIRC5, C5, TPCN1, PROS1, LNPEP, FOXA2, IL18, CCR5, SIRT1, THYN1, IL1RAP, VTN, CEBPB, SHC2, CCND1, LGALS7, TM4SF1, GFI1, TGFB2, FAF1, VSNL1, RACK1, ARID3B, ICAM1, TBX3, RAB3D, A2M, OSBP, MMP7, MGLL, SUPT16H, HCK, CTCF, CCL20, KRT19, MET, HNF4A, UTP18, TRAF4, KLF5, ADCY8, DHRS3, CSN1S1, CXCL6, NUDT18, NUCLEOLIN, SMAD2, ATIC, CCNA1, EYA1, CTSS, SLC6A9, MTA1, CTBP2, NFKB1, SRC, FBP1, OGDH, ZNF557, F2, XCL2, CDKN2A, TNFAIP1, COL1A2, OBSL1, LAMB3, FCER2, TGFBR1, DCN, PRKAR1A, UGT1A5, IDH3A, TGFB1, RUNX2, UBE2I, TUBGCP4, MAP3K13, DUSP1, TFPT, XCR1, TLR8, MAPK10, NDUFS7, CCR4, GRK5, SULT2B1, RPS6KA3, LCN2, NCAM1, RIBC2, NR4A2, THOC1, CXCL1, IL5, NLRP2, GZMB, CP, ERBB4, TF, GPC4, TGFB3, DUSP4, OSGEP, UGT1A8, TRIM28, BMP2, CXCL3, CBX4, MYBPC3, BCAN, POU2AF1, RPL5, ODAM, FOXA1, ATF3, CDK2, CD79A, BCL2, CTSL, TRAF3, ERBB2, STUB1, PNOC, RAP1A, AKR1B1, CYP3A4, MYL1, AMH, GUSB, IL1R1, MAF, PTGER4, STAMBP, CCL22, BAG1, MAPK14, SLC25A4, KREMEN2, KAT6B, HSPA4L, CHD9, OCLN, GAL, TNFSF11, TP73, TCF7L2, DES, PRSS1, SPARC, FN1, TP53, BLM, GPRC5A, PPARGC1A, ARNT, ORC5, SSBP3, TGFA, ASPM, AREG, PLCG2, F8, KHDRBS1, HGF, JUP, PRMT5, CEP55, CBLC, OBSCN, CASP3, ALPL, NTS, MAPK9, PRDM10, IL17A, EN1, NQO1, AKT1, TCAP, WDR45, LAX1, MDM2, TLR3, TMEM140, FPR2, SULT1E1, PTH1R, CXCL10, UPP1, RRBP1, VIM, CXCL5, FOSL2, COL2A1, TGFBI, SORT1, MSX2, CXCL13, EDN1, SPI1, AMPD2, KCNK3, KAT5, POU2F2, PCOLCE, CRYAA, MMP1, DEFA4, UGT1A1, SERPINA3, BAMBI, CRK, EPS15L1, NOD1, FBXW7, LAMP1, EFNB2, MMP2, RBM17, TIMM13, CYP2A13, FBXL18, BCL10, EED, PLCG1, LCMT1, PAK4, SH3GL2, GATA2, CTNNB1, NACA, GALNS, PRKRA, NFATC1, NFE2L2, PIK3R3, HELLS, PER1, MADCAM1, ROCK2, NCOR2, TBP, TNNT3, KLK3, H2AX, PLXNB1, NOC2L, INSIG2, TMC7, MTDH, TLE5, UROS, TRMT112, F2RL1, SDC4, TTR, KRT1, E2F1, DSP, SORBS2, PIK3CG, SMAD3, LDLR, FHL2, YWHAH, ABI2, NRP2, PAK1, S100A2, GAK, SIRPA, OPRK1, RIGI, FOSL1, CCR8, BRCA1, KRT18, SMAD1, LOXL2, SYCP2, CLDN3, RNH1, PPP1R2, RBBP4, AKR1D1, MCM2, AK5, FOXM1, MMP8, SPDEF, PPL, PPP1CA, CLU, CYP1A2, SNCA, SPAG7, RFC4, MCM10, CASP1, SMARCB1, ACTN1, EGR1, H2BC21, TOP1, TOM1L1, SDC2, RAC3, CD247, INPP1, CYP2D6, YOD1, UGT1A6, HTT, RRAD, STRN4, LAMA3, CSNK2A1, VAV3, PRL, FGB, SERPINB4, DAPK2, OXT, SMURF2, KNG1, CDC20, HMOX1, BCL2L1, APP, CCL5, PIK3CA, TNC, TBXAS1, HNMT, IL13, TBX21, FGR, CDK2AP1, ABLIM3, FAM50B, CALML3, KLHL18, KRT17, SLC35E1, IL22, HSF1, ETV7, LGALS3BP, KRT6A, TPD52L1, CDKN1A, YWHAZ, KLF1, IKBKG, TXNDC9, KCNIP1, TUBB3, PLSCR1, GSTZ1, BGN, WNT5B, CXCR1, OLFML3, NEFL, NKX2-1, NR0B2, MYH2, UGDH, VRK1, BTK, COL4A3, SETDB1, HSD17B2, KLF6, GCLM, PGS1, MIS12, PILRB, CGA, MDFI, S100P, PNPLA3, MKS1, GOLM1, TNFRSF11B, NOTCH1, RPL21, UBQLN4, CCNT2, TTK, COL18A1, PTTG1, MUC7, SERPINA6, HSD17B7, TSPAN31, RCC1, HAL, SELENBP1, TNIP1, GNA15, PEG10, FYN, FGG, TGIF1, EREG, PLA2G4A, EMD, SRP72, PTPRZ1, CALM1, FGF2, CD38, CREB1, GREB1, CXCL12, FGFR1, WWC1, DSC3, JUND, DHCR24, LALBA, TAF1, IRAK4, CYP1A1, VEGFA, AK2, CXCR4, SELL, EXPH5, CR2, ZAP70, POLA2, UGT1A10, KIF18A, MXD1, GRK4, ACVR2B, RXRA, OAZ3, H3-4, PLG, ID1, COL17A1, HSD17B6, PDCD6IP, RELA, SEC31A, TNNI3, IL2RA, PPBP, F3, CSF2, PLAU, SH2D1A, CCL16, IL6, DEFB4A, PBK, IL10, FRK, KLHDC10, FGL1, RBM34, PLPP2, CYP3A5, TIMM9, RIPK2, PON1, MSH2, RBBP8, IL1RN, PRKCB, CX3CL1, MTHFSD, CYP2E1, SFN, COPS5, CSPG4, DTL, ELF3, TAC1, CCL24, CRYAB, PMCH, BLNK, HDAC2, ITIH2, MAPK1, TMEM94, PIK3R1, SLC16A6, NID1, TSC22D3, KIF23, C5AR1, DNM1, CXCR6, CCR9, FZD10, KCNJ6, UGT2B28, ZNF274, CEBPE, MEF2C, CBS, RBBP5, HIPK3, GRHPR, PRDM2, CA2, AGR2, LFNG, COL7A1, CENPA, POMC, CXCR3, SKIL, NFATC2IP, PLAUR, AZGP1, CCR2, HSD3B1, RBL1, COL1A1, CDC42, RAD21, CTSK, GOLPH3L, IL12B, IL12RB1, LAMC1, NGDN, HSP90AB1, ITGAL, MYBPC1, TRAF2, KLHDC2, TIMP3, CCR1, PCSK1, CCR3, CYP11B1, CNTN2, INHBA, CPN1, HAX1, E2F3, PTBP1, ITGA4, FPR1, STOM, TRMT11, CYP4A11, SDC3, ITGAM, HSPA8, CCNB1, S100A10, DYNC1I1, S1PR1, MYB, BDNF, LCP2, GINS3, PRIM1, GTF2F2, AKR1B10, SEMA3A, ZNF580, HOMER3, ID2, MMRN1, DCX, BRCA2, ANXA1, TRIP13, PMAIP1, FLNA, PDK3, YY1, RPS7, GALNT12, YWHAQ, GINS4, PRKCQ, TNFRSF10B, SRGN, TJP2, CCL14, ZNF595, BARX1, KCNJ15, LPA, IGF1R, ATP2A2, BCL11A, SP1, PDIA3, ATP7A, VPS39, SRD5A1, DSCC1, MAPK6, F5, TJP1, DGCR6L, TRA2B, HSPD1, MRE11, MAPK7, TGFBR2, PROC, BLVRB, PROP1, IRF3, DIS3, RASSF7, PTH, PTGES2, HGS, CASP8, NFASC, SMARCD1, FGF8, GSTP1, MCM4, TNNT1, VCAN, FUT7, EZR, IGFBP7, CTSG, ABI1, CCNA2, ITGA2B, EP300, FEN1, COL4A1, TNFSF9, PIM2, RBM39, DKK1, IVL, KRT81, DMD, NR3C1, SERPING1, WRN, ETHE1, PRKACA, INPP4B, KRT15, GRP, ZFHX3, E2F4, DDC, FAS, MYOD1, SLC11A2, FANCC, TAP1, SPRY1, ZMIZ1, CLGN, COPS7A, UXS1, TBL1XR1, COL13A1, KRT5, COMT, MAP1LC3B, B4GALT1, IL11, C1orf216, PDK2, TOPORS, HIF1A, CER1, IFNG, PRDM1, SIX5, GDF9, APOH, RTN4, IKZF1, CAV1, NDC80, MAPK11, JUN, INHA, LAMB1, METTL2B, ARSL, CYP3A43, VAV1, NME1, CLCA2, AOC3, NFYC, ELN, HPGD, RPS6KA2, AR, CCDC106, GLA, LEPR, LGALS8, FZD1, AMPD1, LIG1, TUBG1, SMARCA4, IL1A, IRF5, RAB40C, IL24, NUAK1, RGS1, COL11A1, CDT1, SERPINF2, CA9, GCLC, GRB2, IFI27, COL9A3, SHH, PTGS2, MNDA, CPE, C4BPA, CYP2C8, YTHDC2, S100A13, RAD51, SARDH, PDE1A, CD3E, TOLLIP, NR4A1, EPHA2, SNTB1, OGDHL, GLO1, LDHA, CCL21, PPP2CA, KRT4, CEBPD, AP2A2, USF2, BTRC, PYCARD, CYP7A1, MAPK13, SRF, CBL, LCT, RIF1, CHGB, NCOA2, FZD8, CCL7, NOS2, FCGR3A, WASHC3, TRIB1, HDAC1, EGFR, CDK8, RPH3AL, SMAD4, BMP4, TNNI3K, TMEM212, SERPINE1, SDC1, HEMK1, CTH, TRIP10, NHERF1, HMGB1, CDK4, REST, S100A8, CCR7, SPRED2, CEP350, HNF4G, TNF, INPP5D, IRAK3, PLAT, ZNF718, FOS, ST3GAL4, GLDC, CX3CR1, SPTLC2, MATK, CHEK1, FXR2, WNT2, VHL, ODC1, SERPINA5, UBC, GPC1, EFNA1, ROBO4, ENOX1, AGT, PTK2, ALOX12B, KRT6B, HRAS, TNFRSF11A, FST, IL1B, MAPK8, MYLK, UBE2K, RAB3A, NRIP1, IGF1, STAT4, SERPINB3

Column: mmc2.xlsx-TableS69-LAR
Genes (862): MDH1, PRKG1, GAPDH, ACSL1, JUP, ADH1B, AFP, SERPINB9, GNAT3, CRMP1, ENOX1, HSP90AA1, FABP4, CDK2, PI4K2A, NR5A2, FGG, TEAD3, XBP1, ITGA5, SHANK1, ACACA, SSTR2, TLE1, EDNRA, CCND1, DDC, HADHB, ALDH6A1, TXN, PTK6, CALR, ABI2, LIPG, C3, TP53, CYP4A22, INPPL1, EGR2, ETV7, PTK2, CCNG1, NRIP3, CTNNA1, ACACB, RND1, KRT15, IL33R, ENTPD3, DHCR24, STX2, GFI1B, IL6, GSK3B, CYP2C19, SFN, IGFBP3, DYNC1I1, CXXC1, DCTN2, MIF, CDK5R2, EIF3F, NOL3, LIN7B, BCKDK, TTK, YAP1, PLEKHA6, AUH, CXCL5, FBP1, GNAO1, GSTK1, APOB, CRIP1, CYP17A1, VCAM1, UGT2B17, S100P, DDR1, NEDD8, PLCB2, NFE2L2, LDB1, OXTR, ENC1, GRK3, FOXA2, LPL, GRB10, GSK3A, SPTBN4, CDK1, BMPR1B, PIAS2, ELANE, BDNF, PPARG, ITCH, ACOX1, DAXX, SF3B4, SMARCA4, PI4KB, AGTR1, SELP, GNMT, NFASC, THAP1, VCAN, NFATC4, UGDH, EGF, RPA1, GAK, GRIP2, GLUD2, ITGB4, CXCL8, PLG, FOSL1, C3AR1, CALCOCO2, CYP11B2, CETP, UBE2A, REN, SETDB1, STAT3, PAX6, FANCC, HOXB6, NR0B2, GPX3, HSD17B8, CYP2A6, DUSP10, SMAD3, ARSF, SRD5A3, CTNND1, ERG28, F5, ITGB2, GPD1, IGF1R, ITPR3, SULT2B1, FEM1B, NRCAM, CDH1, TUBA1A, SPTBN2, TNR, PTGDS, WNT5A, CTSD, TIMP1, FASTK, DLG3, NRP1, NR1D2, TUBGCP4, MAFK, PAK6, AKT1, SART3, UNC119, CDK7, ALDH1A3, GALNT1, IRF3, MTA2, MMP13, FADS2, DLD, HPGDS, SREBF2, PDE4DIP, S100A8, SNUPN, CYP1A2, GNAZ, ARNT, GNGT1, TINF2, KDM5B, UCHL5, ALDH1A1, PRKACA, FXR2, RAB40C, CREB1, DYRK4, NUBP2, ARL3, FABP3, CCL17, BRCA1, C5, PCSK1, C1orf216, CENPE, CAV1, DPP4, UBE3A, CARTPT, TRPV6, PTPRS, SRF, TPO, GUSB, ALAS1, MMP9, EGR1, NOS3, GSTA3, RHO, SSTR3, KCTD15, NEK3, IGFBP2, EPHA5, ASPM, DHRS2, KRT1, NTRK3, IRS2, HNRNPC, UCP2, TPCN1, NRIP1, SPTAN1, BCAN, UGT2B28, ALDH1B1, RARA, SYK, CCNA2, CDC20, ELF3, POP7, RAD51, QTRT1, SERPINA5, COL2A1, PIK3CB, CHP2, ADCY8, AGR2, CNOT6, RXRB, ACADL, UGT1A8, ATXN2L, SIRPG, EP300, PTHLH, CYP4A11, FZD1, COPS5, HDAC6, GADD45G, AKR1D1, TIMP2, CYFIP2, GSR, GALNT4, NHERF1, PIK3C3, PSME3, PTPRZ1, PLCG1, SNTB2, PLCB3, TYK2, SCD, GCG, RABAC1, UGT1A6, ESRRA, PLIN1, ALOX5, NOS1, GOT1, SSBP3, GCLC, CKM, PIK3R3, HMGCS2, ALB, EIF4E2, A2M, ITGA6, TNFRSF11A, COL1A1, BCAT1, GRIN2A, RFX5, PNRC2, RRM2, ANAPC5, ITGAV, ZBTB43, SRC, HTR1E, CYP11A1, ANGPTL4, PAPSS2, ZMYND10, H2AC11, GSTM1, NPY5R, ZNHIT3, ATF3, KRT18, EDN1, BCL3, CSNK1G1, FAAH, FGF23, NRG1, FHOD1, NEDD4, STS, ADH6, TRIP13, OSBP, SEMA3A, GOLGA5, SIX5, RPS3, MLX, GAL, GRB14, IGF2, HIRIP3, CSNK1E, CSHL1, PML, GRK2, ILK, CRH, RGS16, MAT1A, CARM1, C5AR1, IPO4, EZH1, DKK1, MCHR1, PITX1, APOE, CRP, CTTN, CTNND2, TRAF2, FOSL2, ALK, MAPK11, HNF4A, NCK1, HLCS, UGT2A3, ATF1, MDH2, JUN, CS, CSH1, ALOX15, IGFBP4, ACAT1, SUMO3, SLC9A1, TAF6, UGT1A9, UTS2, TAS2R13, TAT, TMPRSS2, OXT, CYP2C8, TFAP2C, NES, PLEKHA5, EXOC3, PRKCA, CHGB, CYP3A43, CPS1, PLA2G7, MUC4, MAPK10, DCX, TFAP2B, AP1G1, PLAU, CPE, PRODH, MDM4, BSDC1, GALNT12, FGFR4, KIF4A, RGS20, JUND, HSD17B2, WWP1, SDC4, PRMT7, TEK, PLEKHF2, CTNNA2, RXRA, EIF4B, IL1RN, ZCCHC14, PIN1, PDK4, SERPINF2, MAFB, PHC2, DSP, CCR5, CRK, SOX10, PRKAA2, PDE8B, PLAUR, PHB2, WIF1, ANXA1, CALM1, PLA2G4A, INS-IGF2, CTSG, ERBB4, STAT5B, HSD11B1, PRKCG, LNPEP, TNF, MYOD1, FPR3, PGK1, EPHB1, CEL, NHLH2, WNT11, DUSP3, CCL3, PTX3, ARSB, IL13RA1, TNFSF11, FGF2, ALOX15B, AKR1B10, PSCA, HMG20B, GADD45A, ARRB2, SRPK2, SYCP1, PRC1, PSEN1, PNLIP, MYOC, PPP3CA, SRD5A1, CDH2, SIVA1, ADRA2A, CTBP1, NEK2, POMC, PIP4K2C, PITX2, EEF2, RAC3, NR4A2, NCOA2, GABPB1, HSPA2, GRN, BCL6, AKR1B1, RBM41, CHST11, CREBBP, C1QB, AP2M1, ADCY2, PLCB1, FGL1, RCHY1, MED1, HSPG2, GSTM5, PFDN1, CYP1A1, TRIP6, BMP6, NOC2L, NR3C1, EN1, USP9X, SELENBP1, KHDRBS2, NOS2, DUSP4, MAPK7, CTCF, RETN, IGFBP6, IKBKG, NFATC3, LRP2, MXD1, DYNLL1, HSD3B2, PPARGC1A, VHL, CCDC85B, KRT5, VIM, EREG, GHSR, ICAM1, RALYL, GSTM3, PGC, LDOC1, KRT19, DLK1, CSNK2A1, GOT2, MAGEA12, SYT17, ZBTB16, TK1, BGN, CYP7A1, AR, HMGCL, KCNQ2, KCNMA1, BMP2, UGT2B15, AKR1C3, NDC80, MBNL3, ITGB5, CD36, GRIP1, GNA14, SCNN1B, ACAA1, BLVRB, ERBB2, CYP27A1, OTUD7B, AMD1, OGDHL, GK2, MGLL, ETNK2, PTGFR, VAV2, ZYX, YWHAZ, SDC2, TOP2A, CYP2C18, RAD21, AGRP, NPY1R, HK3, UGT2B4, ERBB3, PKIA, PDCD11, SERPINE1, CYP2J2, CTNNB1, PTN, ACTN2, TFF1, TYR, CCDC33, ME1, HSD17B12, HSD3B1, TJP1, EPHX1, PTGS2, HMGCR, DLG4, PRPF31, GNG13, CA6, BCL2, MAPK1, MUC1, GSTM4, CYP19A1, BTK, GNB2, ATP6V0A4, FANCA, HGD, ARHGAP24, LEP, ATM, CYP3A4, COL1A2, IRX4, MDFI, H2AX, CD4, FAH, GRIK2, CFD, AZGP1, PAPSS1, FYN, SRPRA, GNG3, DGAT1, GRB2, ABCC2, MTR, CCR1, LPA, STAT2, HSD17B6, CKB, ADORA2B, GRB7, TNFRSF1A, PDPK1, EIF3I, IL10, S100A12, TRIM37, UGT1A5, UBC, GTF2H1, CBL, CCKBR, DLGAP5, CR1, LYN, NPY, ZAP70, SEMG2, ESRRG, GFPT2, TBK1, CBS, DYRK2, LMO3, PSMD10, HSD17B4, E2F1, HPD, OLR1, AKAP5, NR2C2, PKLR, MLYCD, IFIT2, SOSTDC1, NCBP2, NGF, PTAFR, CEBPB, PC, EXOC5, DUSP22, GDF15, ESR1, NCAPG, CRIP2, DES, YWHAQ, MAP3K14, HSD11B2, LAMA1, GALNT6, KRT20, NXF3, CCNE2, FGF1, CSNK2B, DOCK3, NRAS, MMP1, PRLR, TGFB1, PBK, NCAN, HDAC1, CALCA, INHA, CYP2B6, FGFR1, APOC3, CDK5, CSAG2, GNAI2, ADRB3, ADIPOQ, UGT2A1, PAICS, CD44, ACVR1, LIPF, KIF13B, MPI, BMP7, ITGA2B, PLA2G6, TH, ACSL3, PLCB4, SSTR5, LCT, COPS6, HMOX1, ELL3, TAF1B, FTH1, COASY, GPC4, GRP, DRD2, GSTZ1, CSN1S1, GNB1, KLK3, PMCH, EPHA4, AKR1C1, PNPLA3, TSC22D4, HDAC2, PICK1, NCDN, PDYN, PTGS1, GNB3, SLC18A2, SCGB1A1, LIPE, NOTCH1, KYNU, SYNJ2, PRDX1, AURKB, ISG15, LHX2, EIF3H, SREBF1, CSH2, FOXA1, TNNT1, SLPI, ASRGL1, PLA2G2A, SEC61B, SYNPO, RET, SULT1E1, DEFA1, F2, TYROBP, AGPAT2, EPOR, ITGAM, SP1, KNG1, SETD2, PSMC5, COX17, FASN, ARSL, BATF, FBLN2, UGT1A7, ACSBG1, MMP8, ATP6V1G1, RORA, IRF6, TGFBR3, CDKN1A, EGFR, CSDE1, CCL7, GSTP1, TEP1, NMU, S100A2, FOS, GALNT2, SMURF2, UGT1A10, BTRC, FGB, RXRG, GH1, CTH, MYC, GPC3, FAM107A, GRIA2, PLA2G3, IGF1, CCL3L1, FGR, NCOR2, HCFC1R1, PTEN, MPO, LRP1, ARF3, DLG1, MMP2, COMT, TREM2, CSRP3, AKR1C4, PCK1, TLR4, NR0B1, PIK3R2, TRIP10, SHC1, ADRB2, GHR, ACP5, SIX1, CSF1R, CYP3A5, PCNA, GSS, KCNJ3, GNA15, MAST1, INSM1, CHN1, ME3, SERPINH1, DAB1, ACSM1, MYO5A, KLK2, REST, RNH1, GALNT10
